Paper: PMC6473284
Gene lists read by software from the paper's tables and supplementary files (Rummagene). Names were converted to human gene symbols, whatever the organism studied; row order is not kept.

Column: crt-2018-162.nxml--Maj
Caption: In **Table 4**  Associations from the genome-wide association stage data for SNPs showing significance in previously reported GWAS studiesCont Afreq-MTX1PLCEPRKAA1UNC5CL, TSPO2MUC1LRFN2DNAH11
Genes (5): CDC42SE2, APLP2, TET2, EIF5B, ZSCAN31

Column: crt-2018-162.nxml--Gene
Caption: In **Table 4**  Associations from the genome-wide association stage data for SNPs showing significance in previously reported GWAS studiesCont Afreq-MTX1PLCEPRKAA1UNC5CL, TSPO2MUC1LRFN2DNAH11
Genes (5): MTX1, DNAH11, PRKAA1, LRFN2, MUC1
